Paper: PMC11830792
Gene lists read by software from the paper's tables and supplementary files (Rummagene). Names were converted to human gene symbols, whatever the organism studied; row order is not kept.

Column: 41467_2025_56916_MOESM1_ESM.pdf-3-Gene_target
Genes (10): AURKA, CDC20, CDKN1A, CENPE, EMD, KIF11, LMNA, LMNB1, PLK1, SUV39H1

Column: 41467_2025_56916_MOESM4_ESM.xls-Table_S5_crRNA_mini-library-Unnamed_4
Genes (20): AURKA, CDC20, CDKN1A, CENPE, EMD, KIF11, LMNA, LMNB1, MDM2, NAT10, PLK1, RPL10A, RPL11, RPL5, RPL8, RRS1, SUV39H1, SYNE2, TP53, UBTF

Column: 41467_2025_56916_MOESM7_ESM.xlsx-UMAP_analysis_hits-Unnamed_1
Genes (118): ACVR2A, ADI1, AFF1, AICDA, AKIRIN2, ARHGAP4, ATP8B3, AVPR1B, AWAT2, BIRC6, BOP1, C10orf67, C1orf52, CALB1, CAPN10, CCDC106, CCDC166, CCT3, CDC34, CEP126, CNOT8, COMMD2, CSTF2T, DISP3, DMTF1, DPH1, E2F8, EBLN1, EIF3B, EPHX3, FAM222A, FBH1, FBXW10, FITM2, FOXP1, FSCN2, G0S2, GLIS3, GOLGA1, GTF2H3, GTPBP4, HIGD2A, HIPK3, HSBP1L1, HUS1B, IL7R, ITGAV, KCNG1, KCTD11, LARP4B, LYSET, MAEA, MAGEA3, MCL1, METTL22, MIDN, MRPL36, MSI1, NEIL2, NEMP2, NKX1-2, NPB, NRK, NUP62CL, PAFAH1B1, PALD1, PANK2, PASD1, PEAK3, PF4, PGLS, PLA2G5, PLK5, PLPP3, POLR2A, POLR3K, PPM1E, PRAC2, PSMC6, PSMD12, PSMD14, PSMD7, PSORS1C2, RAN, REPS2, RNF144A, RNF214, RPL10, RPL12, RPL13, RPL37A, RPS3A, SEC16A, SLC39A3, SLITRK2, SMU1, SMYD2, SON, SRSF7, STARD3NL, TBXA2R, TFPT, TLR3, TP53, TRABD, TRNT1, TRUB1, TUBA1A, UNKL, USP51, VCP, VPS16, WDR44, YES1, ZFAND2B, ZFP1, ZNF232, ZNF841

Column: 41467_2025_56916_MOESM7_ESM.xlsx-Top_hits_per_phenotype-Unnamed_2
Genes (42): ACVR2A, AFF1, AHCTF1, AICDA, ANKEF1, CDC37L1, CNOT8, CPNE5, DDR2, EIF2B2, EIF3B, GOLGA1, GPR132, GPX8, GTF2A1, KIF11, LHFPL5, LRRC14, LRRK1, MAEA, MATK, MCL1, MUCL3, NHERF2, NUP160, NUP85, OTOP1, PLK5, POLR2A, PSMD12, PSMD7, SEC13, SLC27A4, SPDL1, SRSF7, TADA1, TCF23, TCP1, TFPT, TUBA1A, VCP, ZFP1

Column: 41467_2025_56916_MOESM7_ESM.xlsx-Final_hit_list-Unnamed_1; 41467_2025_56916_MOESM8_ESM.xlsx-Validation_screen_crRNA-Unnamed_3; 41467_2025_56916_MOESM9_ESM.xlsx-Validation_repeats_1_and_2-Unnamed_1
Genes (129): ACVR2A, ADI1, AFF1, AHCTF1, AICDA, ANAPC2, ATP8B3, AWAT2, BIRC6, BOP1, C10orf67, CALB1, CAPN10, CCDC106, CCDC166, CCT3, CDC34, CDC37L1, CEP126, CNOT8, COMMD2, CPNE5, CSTF2T, DDR2, DISP3, DMTF1, DPH1, E2F8, EBLN1, EIF2B2, EIF3B, EPHX3, FAM222A, FBH1, FBXW10, FITM2, FOXP1, FSCN2, G0S2, GLIS3, GOLGA1, GPR132, GTF2H3, GTPBP4, HIGD2A, HIPK3, HSBP1L1, IL7R, ITGAV, KCNG1, KCTD11, LARP4B, LHFPL5, LRRC14, LRRK1, LYSET, MAEA, MAGEA3, MATK, MCL1, METTL22, MIDN, MRPL36, MSI1, MUCL3, NEIL2, NEMP2, NHERF2, NKX1-2, NPB, NRK, NUP160, NUP62CL, NUP85, OTOP1, PAFAH1B1, PALD1, PANK2, PEAK3, PF4, PGLS, PLA2G5, PLK5, PLPP3, POLR2A, POLR3K, PPM1E, PRAC2, PSMC6, PSMD14, PSMD7, PSORS1C2, RAN, REPS2, RNF144A, RNF214, RPL10, RPL12, RPL13, RPL37A, RPS3A, SEC13, SEC16A, SLC39A3, SLC50A1, SLITRK2, SMU1, SMYD2, SOCS7, SON, SRSF7, STARD3NL, TADA1, TBXA2R, TCF23, TLR3, TP53, TRABD, TRNT1, TRUB1, TUBA1A, UNKL, USP51, VPS16, WDR44, YES1, ZFAND2B, ZFP1, ZNF232

Column: 41467_2025_56916_MOESM9_ESM.xlsx-Validation_repeat_3-Unnamed_1; 41467_2025_56916_MOESM9_ESM.xlsx-z-scores-Unnamed_1
Genes (119): ACVR2A, ADI1, AFF1, AHCTF1, AICDA, ANAPC2, ATP8B3, AWAT2, BIRC6, BOP1, C10orf67, CALB1, CAPN10, CCDC106, CCT3, CDC34, CDC37L1, CEP126, COMMD2, CPNE5, CSTF2T, DDR2, DISP3, DMTF1, DPH1, E2F8, EBLN1, EIF2B2, EIF3B, EPHX3, FAM222A, FBH1, FITM2, FOXP1, FSCN2, G0S2, GLIS3, GOLGA1, GPR132, GTF2H3, GTPBP4, HIGD2A, HIPK3, HSBP1L1, IL7R, ITGAV, KCNG1, LHFPL5, LRRC14, LRRK1, LYSET, MAEA, MAGEA3, MATK, MCL1, METTL22, MIDN, MRPL36, MUCL3, NEIL2, NEMP2, NHERF2, NKX1-2, NPB, NRK, NUP160, NUP62CL, NUP85, OTOP1, PAFAH1B1, PALD1, PANK2, PEAK3, PF4, PGLS, PLA2G5, PLK5, PLPP3, POLR2A, POLR3K, PPM1E, PRAC2, PSMC6, PSMD14, PSMD7, PSORS1C2, RAN, REPS2, RNF214, RPL10, RPL12, RPL13, RPL37A, RPS3A, SEC13, SLC50A1, SLITRK2, SMU1, SMYD2, SOCS7, SON, SRSF7, STARD3NL, TADA1, TBXA2R, TCF23, TLR3, TP53, TRABD, TRNT1, TRUB1, UNKL, USP51, VPS16, WDR44, YES1, ZFAND2B, ZFP1, ZNF232

Column: 41467_2025_56916_MOESM10_ESM.xlsx-Table_S6-Unnamed_4
Genes (44): ACVR2A, AFF1, AHCTF1, ANAPC2, CEP126, E2F8, EBLN1, EIF3B, EMD, FAM222A, FBH1, GTF2H3, GTPBP4, LHFPL5, LMNA, LRRK1, MATK, MCL1, METTL22, MRPL36, NEIL2, NUP160, PAFAH1B1, PANK2, PF4, PLPP3, PSMC6, PSMD14, PSMD7, PSORS1C2, RAN, RPL10, RPL12, RPL13, RPL37A, RPS3A, SEC13, SMU1, SON, SRSF7, TLR3, TMPO, VPS16, YES1

Column: 41467_2025_56916_MOESM11_ESM.xlsx-Table_S12-Table_S12_Overlap_of_validated_hit_genes_with_human_genetic_and_functional_datasets_As_summarized_in_Figure_3E
Genes (43): ACVR2A, AFF1, AHCTF1, ANAPC2, CEP126, E2F8, EBLN1, EIF3B, FAM222A, FBH1, GTF2H3, GTPBP4, LHFPL5, LRRK1, MATK, MCL1, METTL22, MRPL36, NEIL2, NPB, NUP160, PAFAH1B1, PANK2, PF4, PLPP3, PRAC2, PSMC6, PSMD14, PSMD7, PSORS1C2, RAN, RPL10, RPL12, RPL13, RPL37A, RPS3A, SEC13, SMU1, SON, SRSF7, TLR3, VPS16, YES1
